Source: Rummagene, which extracts columns of genes from supplementary tables. Genes are given as human symbols even where the study used another organism, and not in the table's order.

Genes (6): ATOH7, TMCO1, SIX1, CAV1, CDKN2B, TBXT
Column: mv-v20-1471.nxml--Alleles

Paper: PMC4225136
